Paper: PMC4351962
Gene lists read by software from the paper's tables and supplementary files (Rummagene). Names were converted to human gene symbols, whatever the organism studied; row order is not kept.

Column: NIHMS659605-supplement-1.pdf-0-Unnamed_1
Caption: amino acid sequence for protein domains identified three tetratricopeptide repeats (TPRs) at its N-terminus (**Supplementary Fig. 1**)
Genes (18): UQCRB, RPL12, IFI35, SERBP1, PDE10A, NONO, TRIM41, PABPC4, RACK1, WSB1, NDUFS2, SLC25A3, CELF1, OCIAD1, KDM3A, PKD1, BACE2, PARK7

Column: NIHMS659605-supplement-1.pdf-1-Unnamed_1
Caption: amino acid sequence for protein domains identified three tetratricopeptide repeats (TPRs) at its N-terminus (**Supplementary Fig. 1**)
Genes (26): PIKFYVE, TGFBI, SLC25A3, BAG1, TRMU, EEF1A1, RPS18, RABGGTB, RPL5, UGP2, FLNB, KRAS, PDK1, HNRNPDL, BCOR, EIF4A2, TAF1D, KDM3A, ESYT2, CD44, AKAP13, DDX39B, HLTF, WAC, ZBED11, NDUFS2

Column: NIHMS659605-supplement-1.pdf-2-Unnamed_1
Caption: amino acid sequence for protein domains identified three tetratricopeptide repeats (TPRs) at its N-terminus (**Supplementary Fig. 1**)
Genes (13): ATP13A3, WARS1, EDEM1, MON2, PTP4A2, UQCRB, KTN1, DCAF6, NIN, EEF1D, SH3D19, NGLY1, EEF1B2
